Paper: PMC11452719 (part 3 of 4)
Source: Rummagene, which extracts columns of genes from supplementary tables. Genes are given as human symbols even where the study used another organism, and not in the table's order.

Column: 41467_2024_52943_MOESM13_ESM.xls-fig5e_5f-ID
Genes (2256): AAK1, AAMDC, AARS1, ABCA1, ABCB6, ABCB9, ABCC10, ABCD4, ABCF2, ABCG2, ABHD2, ABHD3, ABHD4, ABHD6, ABI3BP, ABR, ABT1, ABTB2, ACACA, ACADM, ACADVL, ACIN1, ACKR2, ACLY, ACO2, ACOT11, ACOT7, ACSL1, ACTB, ACTC1, ACTG1, ACTN1, ACTN4, ACVR1B, ACY1, ADAM15, ADAM19, ADAM9, ADAMTS1, ADAMTS17, ADAMTS9, ADAMTSL1, ADAMTSL3, ADAMTSL5, ADAP1, ADCY5, ADCY9, ADD1, ADD3, ADGRE5, ADGRL2, ADI1, ADK, ADNP, ADTRP, AEBP2, AFAP1L1, AFDN, AFF4, AFMID, AFTPH, AGAP3, AGFG1, AGFG2, AGGF1, AGK, AGL, AGPAT5, AHCYL1, AHNAK, AIF1L, AIFM1, AIMP1, AJUBA, AK4, AKAP11, AKIRIN2, AKNA, ALDH1B1, ALDH4A1, ALKBH5, ALMS1, ALOXE3, ALS2, AMBRA1, AMOT, AMOTL1, AMOTL2, ANGEL1, ANK3, ANKHD1, ANKMY2, ANKRD11, ANKRD33B, ANKRD37, ANKS1A, ANLN, ANO6, ANP32B, ANP32E, ANXA11, ANXA2, ANXA3, AOX1, AP1M1, AP1M2, AP1S1, AP2A1, AP2M1, AP3D1, APBA1, APBB1, APLP2, APMAP, APPL1, APRT, ARAF, ARAP2, ARF3, ARFGAP3, ARFGEF3, ARFRP1, ARG2, ARGFX, ARHGAP1, ARHGAP24, ARHGAP26, ARHGAP29, ARHGAP42, ARHGAP8, ARHGDIA, ARHGEF10, ARHGEF12, ARID1A, ARID3A, ARID4A, ARID4B, ARK2N, ARL13B, ARL4D, ARL6IP1, ARL8B, ARMH4, ARRDC3, ASAH1, ASAP1, ASAP2, ATAD2, ATF3, ATG101, ATG13, ATG14, ATG16L1, ATL3, ATOSA, ATOSB, ATP10A, ATP10D, ATP11A, ATP11C, ATP12A, ATP1B2, ATP2B1, ATP5F1B, ATP5MC1, ATP5MF, ATP5MG, ATP6V0B, ATP6V0C, ATP6V1A, ATP6V1C2, ATP8A1, ATP8B2, ATP9A, ATRX, AURKA, AXIN2, AZIN2, B3GNT2, B3GNT5, B4GALNT3, B4GALT4, B4GALT5, BAALC, BACH1, BAG2, BAG4, BAG6, BAMBI, BASP1, BAZ1A, BAZ1B, BAZ2A, BBS4, BCKDK, BCL11A, BCL2L13, BCL9L, BCOR, BCR, BEND4, BEX3, BICC1, BIN1, BIN2, BLCAP, BLOC1S3, BLTP1, BMP6, BMPR1A, BNIP2, BNIP3L, BOD1, BORCS5, BPNT2, BRAP, BRCA2, BRD2, BRD3, BRINP1, BRMS1L, BRWD1, BSCL2, BTG1, BTG2, BTG4, BTK, BTLA, BTN2A1, BTRC, BZW1, C12orf60, C1GALT1, C1orf21, C1orf52, C21orf91, C2CD5, C2orf69, C6orf132, C8orf33, CA12, CA2, CAB39, CABYR, CACNA1H, CACNA2D1, CACUL1, CALB1, CALB2, CALD1, CALM2, CALM3, CALML4, CALN1, CAMK2A, CAMK2D, CAMKK2, CAMSAP1, CAMSAP2, CAND1, CANX, CAPN1, CAPN13, CAPN2, CAPRIN2, CAPZA1, CARMIL1, CASK, CASP2, CASP7, CAST, CAVIN3, CBFA2T2, CBLB, CBLN1, CBX2, CBX5, CC2D1B, CCDC15, CCDC167, CCDC25, CCDC34, CCDC82, CCDC85C, CCDC88A, CCNA1, CCNB1, CCND2, CCND3, CCNE1, CCNE2, CCNG1, CCNJ, CCNT2, CCNY, CCNYL1, CCP110, CCPG1, CCR7, CCSAP, CD24, CD276, CD36, CD47, CD55, CD81, CD83, CDC25B, CDC42BPB, CDC42SE1, CDC42SE2, CDCA7L, CDH1, CDH11, CDH2, CDH3, CDIP1, CDK12, CDK16, CDK2AP2, CDK6, CDK9, CDKN2AIP, CDO1, CDR2, CDR2L, CDV3, CDX2, CEBPA, CEBPD, CELF2, CEMIP2, CENPA, CEP85L, CEP97, CERS4, CETN2, CFAP20, CFAP58, CFAP97, CGREF1, CHAF1A, CHAMP1, CHCHD10, CHCHD3, CHD4, CHMP4C, CHUK, CIART, CIC, CIT, CITED2, CLCN4, CLDN4, CLEC10A, CLIC4, CLIP4, CLK1, CLK4, CLN3, CLOCK, CLP1, CLTC, CMTM4, CMTM7, CNDP2, CNEP1R1, CNN3, CNNM2, CNNM4, CNOT1, CNOT12, CNOT6L, CNP, CNRIP1, CNST, CNTN4, CNTNAP2, COBL, COBLL1, COG3, COG5, COL21A1, COL27A1, COL4A1, COL4A2, COMT, COPA, COPS7B, CORO1C, CORO2A, COTL1, COX7C, CPEB1, CPEB2, CPEB4, CPED1, CPPED1, CPS1, CPSF4, CR2, CRCP, CREB3L2, CREB5, CREBZF, CRIM1, CRIPT, CRIPTO, CRK, CRKL, CRLS1, CRMP1, CRY2, CRYBG1, CSAG1, CSK, CSRNP1, CSRP1, CSTB, CTCF, CTCFL, CTDSP2, CTDSPL, CTH, CTNNB1, CTSA, CTSC, CTSH, CUL2, CUL5, CUX1, CWC25, CXADR, CXCR5, CXXC1, CYB561D2, CYB5R4, CYFIP1, CYLD, CYRIA, CYTH1, DAAM1, DAAM2, DAB2, DAG1, DALRD3, DAPK1, DARS1, DAZAP2, DAZL, DBN1, DBNL, DBR1, DCAF11, DCAF4L1, DCAF5, DCDC2, DCLK2, DCLRE1B, DCP1A, DCP2, DCT, DCUN1D3, DDA1, DDB1, DDB2, DDIAS, DDIT4, DDIT4L, DDT, DDX3X, DDX3Y, DDX4, DDX5, DEDD2, DENND11, DERL3, DGKE, DHCR24, DHODH, DHTKD1, DHX37, DIAPH2, DIP2B, DIP2C, DIRAS3, DLC1, DLG5, DLGAP4, DLGAP5, DLX3, DLX5, DMKN, DMRTB1, DNAAF9, DNAH12, DNAJB1, DNAJB9, DNAJC13, DNAJC5, DNAJC6, DNAL1, DNAL4, DNM3, DNMT3A, DNMT3B, DNPEP, DOCK9, DOLPP1, DOT1L, DPP3, DPPA3, DPYSL2, DPYSL3, DRC11, DSC2, DSEL, DSG2, DSP, DTL, DTX4, DUSP10, DUSP16, DUSP18, DUSP19, DUSP5, DUSP6, DUSP7, DUXA, DVL1, DVL3, DYNLT3, DZIP1, E2F8, EAF1, EBF1, EBF2, ECE1, ECHDC2, ECI2, ECPAS, EDARADD, EDNRB, EEF1AKMT2, EEF1G, EFHD2, EFNA1, EFNB2, EGF, EGFLAM, EGLN3, EGR1, EHD4, EIF1AD, EIF2AK1, EIF2B2, EIF2B5, EIF3B, EIF4E1B, EIF4EBP1, EIF4EBP2, EIF4H, EIF5, EIF5A2, ELF3, ELF4, ELK3, ELMO1, ELMO2, ELOC, ELOVL1, ELOVL3, ELOVL4, ELOVL6, EMC1, EMP2, EMX1, ENOSF1, ENOX2, ENPEP, ENPP2, ENTREP1, EP300, EPAS1, EPB41L2, EPB41L3, EPCAM, EPHA4, EPHB1, EPHB4, EPM2AIP1, EPN2, ERBB4, ERCC1, ERCC6L, ERG28, ERN1, ERO1B, ERRFI1, ERVH48-1, ERVW-1, ESCO2, ESRRG, ESS2, ETV5, EXO5, EXOC7, EXPH5, EXT1, EXTL3, EYA2, EYA3, EZHIP, EZR, F3, FABP7, FADS1, FAHD1, FAM107B, FAM117B, FAM120A, FAM13A, FAM174B, FAM193B, FAM220A, FAM228A, FAM234A, FASN, FBLN1, FBLN5, FBXL12, FBXL20, FBXO27, FBXO31, FBXO33, FBXO5, FBXW7, FDX1, FEZ2, FGF14, FGFR4, FHDC1, FHIP2A, FHL2, FIGN, FLNA, FLNB, FLOT1, FLOT2, FLRT3, FMN1, FN1, FNBP1, FNDC3A, FNIP2, FNTB, FOLR1, FOS, FOXK1, FOXN2, FOXN3, FOXO1, FRAT2, FRG2C, FRMD3, FRMD4A, FRMD4B, FRMD6, FRS2, FRZB, FSCN1, FST, FSTL1, FSTL4, FTO, FUCA1, FUCA2, FUNDC1, FUT8, FYN, FYTTD1, FZD5, G3BP1, G3BP2, G6PC3, GAB1, GAB2, GADD45B, GADD45G, GALE, GALNT10, GALNT2, GALNT7, GAN, GAPVD1, GART, GAS2L3, GATA2, GATA3, GBX2, GCLM, GCNT1, GCNT2, GDAP1, GEMIN5, GET3, GFRA2, GGACT, GGCT, GHITM, GIGYF1, GIP, GIT1, GIT2, GJA1, GJA5, GJC1, GLB1, GLCCI1, GLDC, GLG1, GLIPR2, GLRX5, GLUL, GLYATL1, GMFB, GNA11, GNA13, GNA14, GNAI1, GNAS, GNB4, GNG12, GNG2, GNPDA1, GNPDA2, GNS, GOLGA3, GOLIM4, GOLM1, GPAT3, GPD2, GPI, GPLD1, GPM6B, GPR108, GPR155, GPRASP3, GRAMD1B, GRAMD2A, GRAMD2B, GRB10, GRB2, GREB1L, GREM2, GRHL1, GRHL2, GRIN2B, GRINA, GRK3, GSE1, GSK3B, GSKIP, GSR, GSTM3, GTSF1, GUCD1, GYG1, H2AZ1, H3-3B, HADHA, HAND1, HAP1, HAPLN1, HAPSTR1, HARS1, HARS2, HAT1, HBP1, HDAC5, HDAC9, HDDC2, HDGF, HDLBP, HEBP2, HENMT1, HERC3, HERPUD1, HES6, HEY1, HEY2, HHAT, HHLA2, HIC2, HIF1A, HIP1, HIPK2, HIPK3, HIRIP3, HK2, HMGA1, HMGB3, HMGCR, HMGCS1, HMGN2, HMGN3, HMOX1, HNF1A, HNRNPH1, HOOK2, HOXA7, HPF1, HPGD, HPS4, HPS5, HRH2, HS3ST3B1, HSD17B11, HSD17B12, HSDL2, HSF2BP, HSP90AA1, HSP90B1, HSPA2, HSPA4L, HSPB8, HSPD1, HSPE1, HSPH1, HTATIP2, HTRA2, HUNK, HUWE1, HYCC2, IARS1, IBTK, ID3, ID4, IDH1, IDH3A, IDI1, IER3, IER5, IGDCC3, IGF1, IGF1R, IGF2BP2, IGF2BP3, IGFBP3, IGSF10, IL13RA1, IL1R1, IL6, IL6ST, IMPA2, INA, INF2, ING2, ING3, INPP5F, INPPL1, INSIG1, INTS6, IPO5, IPO8, IQSEC1, IQUB, IRF1, IRF2BP2, IRF4, IRF6, ISL2, ISM2, ITGA4, ITGB5, ITIH5, ITM2B, ITPR1, ITPR3, ITPRID2, IVNS1ABP, JADE1, JADE2, JAG1, JARID2, JAZF1, JCAD, JDP2, JMJD6, JMY, JPT2, KALRN, KANK1, KANK4, KANSL2, KAT14, KATNAL1, KATNBL1, KBTBD6, KBTBD8, KCMF1, KCNC4, KCNJ13, KCNK5, KCNK9, KCNN4, KCTD15, KDM1B, KDM2A, KDM3A, KDM4A, KDM4E, KDM5A, KDM5B, KDM7A, KHDC1, KHDC1L, KHDRBS1, KHDRBS3, KIAA0319L, KIAA1191, KIAA1217, KIAA1549L, KIDINS220, KIF13B, KIF1C, KIF20A, KIF21A, KIF23, KIF26B, KIF4A, KIF5B, KIT, KITLG, KLF10, KLF11, KLF12, KLF3, KLF5, KLF6, KLF7, KLF9, KLHL11, KLHL15, KLHL18, KLHL24, KLHL32, KLK10, KLK11, KMT2C, KPNA2, KPNA3, KPNB1, KRAS, KREMEN1, KRT23, KSR2, LACC1, LAD1, LAMA5, LAMC1, LAMP2, LAMTOR4, LAPTM4B, LARGE2, LARP1, LARP1B, LARP4B, LASP1, LATS1, LBH, LCP1, LDAF1, LDHAL6A, LDLR, LDLRAP1, LEF1, LETMD1, LGALS3, LGALS8, LGMN, LGR4, LHX2, LIMA1, LIMK1, LIMK2, LIN28A, LIN28B, LMBR1L, LMNA, LMNB2, LMO7, LMOD3, LNPEP, LPCAT4, LPGAT1, LPIN1, LPIN2, LPP, LRAT, LRATD2, LRIG1, LRP1, LRP2, LRP4, LRP5, LRP6, LRPAP1, LRRC17, LRRC58, LRRC8D, LRRFIP1, LRRTM4, LSS, LTBP1, LTBP4, LUZP1, LYN, LYPD3, LYSMD1, LZTS1, MACC1, MACIR, MACROH2A1, MAD2L2, MAF1, MAGEA3, MAGEA4, MAGEA6, MAGI3, MAK, MAN1A2, MAP1B, MAP1LC3B, MAP2K4, MAP3K2, MAP3K3, MAP3K7CL, MAP4, MAP4K4, MAP7D1, MAP7D2, MAPK1, MAPK14, MAPK8, MAPK9, MAPKAPK3, MAPRE2, MARCHF8, MARCKS, MARK2, MAST3, MAST4, MASTL, MAZ, MBD3, MBIP, MBNL3, MBOAT7, MCAT, MCCC2, MCFD2, MCL1, MCM4, MCMBP, MCPH1, MCRIP1, MCTP1, MCTP2, MDFI, MDH1, MDH2, MDK, MECR, MED12L, MED13, MED19, MED24, MED26, MED31, MEIS2, MFAP1, MFAP3L, MFHAS1, MFN1, MFN2, MFSD12, MFSD2A, MFSD8, MGAT1, MGAT4A, MGAT5, MGAT5B, MGLL, MGRN1, MGST1, MGST2, MICAL2, MICALL1, MICU1, MIEF1, MIGA2, MIXL1, MKRN1, MKRN2, MLEC, MLF1, MLLT1, MMAB, MOAP1, MOB3B, MOCS1, MOK, MON1B, MORC4, MORF4L2, MOSPD1, MPP1, MPST, MPZL1, MRNIP, MRPL4, MRPL49, MRPS18A, MRPS25, MRPS27, MRPS5, MRS2, MSH2, MSH6, MSL2, MSMO1, MT1E, MT2A, MTA2, MTAP, MTCL1, MTFP1, MTHFD1, MTHFD2, MTMR1, MTMR14, MTMR3, MTMR6, MTPAP, MTUS1, MUC15, MXD4, MYCBP2, MYCN, MYCT1, MYD88, MYH10, MYH9, MYL12A, MYL6, MYLK3, MYO1E, MYO6, MYO9A, MYO9B, MYOF, NABP1, NADK, NANOG, NANOS1, NAV1, NAV2, NAV3, NBPF1, NCK2, NCOA1, NCOA2, NCOA4, NDE1, NDFIP2, NDRG4, NDUFA10, NDUFA11, NDUFA9, NDUFS1, NECAB3, NECTIN1, NEFH, NEFM, NEK1, NEK2, NEK6, NEMP1, NENF, NEO1, NET1, NEU1, NF2, NFATC1, NFE2L1, NFE2L2, NFE2L3, NFKBIA, NFYA, NGDN, NID1, NID2, NIP7, NIPAL3, NIT2, NKAP, NKIRAS1, NKX3-1, NLRP11, NLRP8, NME1-NME2, NME4, NMI, NMNAT1, NMT2, NOCT, NOD1, NODAL, NOL12, NOL4L, NOS1AP, NPEPPS, NPLOC4, NPM2, NR2E1, NR2F2, NR2F6, NR3C2, NR6A1, NRBF2, NRBP1, NREP, NRF1, NRG4, NRIP3, NRP1, NRSN2, NSD2, NSD3, NSG1, NSL1, NT5DC3, NTRK3, NUAK2, NUCKS1, NUDT3, NUMB, NUP153, NUP188, NXF1, OAZ2, OCA2, OCLN, OCRL, ODC1, ODF2, ODR4, OGDH, OLR1, OOSP2, ORMDL2, OSBPL10, OSBPL6, OSBPL9, OSER1, OSR2, OTUD3, OTUD5, OTULINL, OTX1, OTX2, P3H1, PABIR2, PABPC1, PABPN1, PACSIN2, PACSIN3, PAFAH1B2, PAG1, PAIP1, PAIP2B, PAK4, PALB2, PALLD, PALM2AKAP2, PAMR1, PAN2, PAN3, PAPSS1, PAQR7, PARL, PARP1, PARP16, PATL2, PAWR, PAXBP1, PBRM1, PBX1, PBX3, PCBP1, PCDH1, PCDH11X, PCDH15, PCDH9, PCGF3, PCGF5, PCLAF, PCLO, PCMTD2, PCP4L1, PCSK5, PDCL, PDCL3, PDE3A, PDGFA, PDIA6, PDK1, PDK3, PDLIM1, PDP1, PDPR, PDRG1, PDXK, PDZD11, PEA15, PEBP1, PECAM1, PEDS1-UBE2V1, PEG10, PELI1, PELO, PERP, PEX12, PFKFB3, PFKFB4, PFN2, PGCKA1, PGF, PGK1, PGP, PGPEP1, PGRMC1, PHACTR2, PHACTR3, PHAX, PHC2, PHEX, PHF13, PHF8, PHGDH, PHIP, PHKA1, PHKB, PHKG2, PHOSPHO1, PHTF2, PI4K2A, PI4KB, PIAS1, PID1, PIF1, PIGA, PIK3C2A, PIK3R1, PIK3R3, PIK3R4, PIM1, PIN1, PIP4P1, PITPNC1, PITPNM2, PKIB, PKN2, PKNOX1, PKP2, PLAA, PLAC8, PLAG1, PLAGL2, PLAU, PLCD3, PLCL1, PLD1, PLEK2, PLEKHA1, PLEKHA4, PLEKHA5, PLEKHA6, PLEKHA8, PLEKHB1, PLEKHB2, PLEKHF1, PLEKHG1, PLEKHO2, PLK3, PLOD1, PLOD2, PLOD3, PLPP3, PLPP5, PLPPR1, PLS1, PLS3, PLSCR1, PLTP, PLXDC2, PLXNA1, PLXNA2, PLXNA4, PLXNB1, PLXND1, PMEPA1, PMF1, PMM1, PMVK, PNKD, PNMA1, PNP, PNRC1, POLE3, POLH, POLR2M, POLR3C, POLR3G, PPARG, PPARGC1B, PPIL2, PPL, PPM1D, PPM1E, PPM1F, PPME1, PPP1CA, PPP1CB, PPP1CC, PPP1R13L, PPP1R14C, PPP1R3B, PPP1R9A, PPP2R1A, PPP2R3A, PPP2R5E, PPP4R4, PPP6R1, PPT1, PRAMEF1, PRAMEF14, PRAMEF17, PRCP, PRDM10, PRDM11, PRDM4, PRDX3, PRDX5, PRDX6, PRELID2, PREPL, PRKAA1, PRKAR1B, PRKCG, PRMT7, PROM1, PROS1, PRPF38B, PRR13, PRR15, PRR23E, PRR5L, PRSS12, PRTG, PRUNE2, PRXL2A, PSAT1, PSD3, PSIP1, PSMC2, PSMC3IP, PSMD1, PSMD11, PSMD14, PSMD7, PSME4, PSPC1, PTBP3, PTCD1, PTEN, PTGES, PTGFRN, PTK2B, PTK7, PTP4A1, PTP4A2, PTPN12, PTPN13, PTPN14, PTPN3, PTPRD, PTPRF, PTPRG, PTPRJ, PTPRK, PTPRU, PTS, PURA, PUSL1, PWWP2B, PXDN, PXK, PXYLP1, PYGL, QKI, RAB11FIP1, RAB11FIP4, RAB18, RAB20, RAB2A, RAB31, RAB36, RAB3B, RAB3D, RAB5A, RAB8A, RAB8B, RABEP1, RABEPK, RABGEF1, RABL6, RAC1, RAC2, RACGAP1, RAD21, RAD23B, RAD54L2, RALBP1, RALGAPA2, RANBP2, RAP2B, RAPGEF1, RAPGEF2, RAPH1, RASAL2, RASD1, RASGEF1A, RASGRP2, RASSF2, RASSF8, RB1CC1, RBBP6, RBBP7, RBFOX2, RBM10, RBM3, RBM39, RBM4, RBM44, RBM46, RBM47, RBM48, RBM8A, RBPMS, RBPMS2, RCBTB1, RCN1, RCN2, RDH11, RDX, REEP1, RELB, REPIN1, REST, REV1, RFK, RFLNB, RFPL4B, RFWD3, RFXANK, RGL2, RGMA, RGS16, RGS2, RGS3, RHEBL1, RHOBTB1, RHOC, RHOT2, RHOU, RIDA, RIMKLA, RLF, RLIM, RMND5A, RNF11, RNF115, RNF122, RNF125, RNF168, RNF19B, RNF20, RNF212, RNF24, RNF38, RNF4, RNF43, RNF44, RP2, RPL27A, RPN2, RPTOR, RPUSD1, RRAGB, RRM2, RRM2B, RRN3, RRP8, RSBN1, RSF1, RSPH9, RSPO2, RSPO3, RSRP1, RTCB, RTL8C, RTN4, RTN4IP1, RUNX1T1, RUVBL2, RXRA, RYBP, S100A14, S1PR2, SACK1D, SACK1F, SACK1G, SALL4, SAMD12, SAMD4A, SAMD8, SAPCD2, SASH1, SASS6, SATB1, SATB2, SAXO1, SBSPON, SC5D, SCAF11, SCAF4, SCD, SCML1, SCML2, SCRN1, SDC1, SDC4, SDE2, SDF2L1, SDHA, SDK2, SEC11A, SEC14L1, SEC16A, SEC23A, SEC24A, SEC61A2, SEC63, SEL1L, SELENOH, SELENOP, SEMA4B, SEMA6A, SEMA6D, SENP5, SEPTIN11, SERINC1, SERPINB5, SERPINB9, SERPINE2, SERTAD1, SERTAD2, SERTAD3, SESN2, SET, SETD3, SF3B3, SGMS2, SGPL1, SH2B3, SH3BGRL, SH3BGRL2, SH3BGRL3, SH3BP5, SH3D19, SH3GL3, SH3KBP1, SH3PXD2A, SHISA5, SHKBP1, SHOC2, SHQ1, SIAH1, SIDT2, SIN3A, SIPA1L2, SIRAL2, SKA2, SKIL, SKOR1, SLC11A2, SLC12A2, SLC12A5, SLC12A8, SLC16A1, SLC16A6, SLC16A9, SLC19A2, SLC19A3, SLC20A2, SLC23A2, SLC25A1, SLC25A10, SLC25A12, SLC25A13, SLC25A22, SLC25A37, SLC25A44, SLC25A46, SLC25A5, SLC27A2, SLC27A6, SLC28A3, SLC29A2, SLC2A1, SLC30A4, SLC31A1, SLC34A2, SLC35A5, SLC35B4, SLC35D1, SLC35E4, SLC35F2, SLC38A1, SLC38A2, SLC38A9, SLC39A1, SLC39A10, SLC3A1, SLC40A1, SLC41A1, SLC41A3, SLC44A1, SLC48A1, SLC49A4, SLC4A2, SLC4A7, SLC5A6, SLC6A19, SLC6A5, SLC6A6, SLC7A11, SLC7A2, SLC7A6, SLC7A6OS, SLC7A8, SLC8A1, SLC8A2, SLC9D1, SLCO2A1, SLCO3A1, SLIT3, SLK, SLU7, SMAD3, SMAD5, SMAD7, SMAGP, SMAP1, SMARCA4, SMARCC1, SMARCD2, SMC1A, SMG6, SMPD3, SMTN, SMUG1, SMURF1, SMURF2, SNAI1, SNAPC1, SNAPC2, SNAPC3, SND1, SNIP1, SNX17, SNX18, SNX2, SNX21, SNX27, SNX33, SOCS2, SOCS3, SOCS4, SOCS6, SOD2, SOHLH2, SORT1, SOWAHC, SOX11, SOX15, SOX4, SP8, SPARC, SPATA13, SPATA2, SPATA6L, SPATS2L, SPDL1, SPEN, SPIN3, SPIN4, SPINT1, SPMIP5, SPNS1, SPPL3, SPRY4, SPSB4, SPTB, SPTSSA, SPTY2D1, SQLE, SQSTM1, SRC, SREBF1, SREBF2, SRF, SRGAP1, SRPK2, SRXN1, ST3GAL1, ST8SIA4, STAG3, STARD4, STARD7, STC2, STEAP3, STIL, STK10, STK17A, STK24, STK25, STK26, STK3, STK32B, STK35, STOM, STON2, STRBP, STRN4, STX11, STX12, STX2, STX6, STXBP1, SUDS3, SUN1, SUSD3, SUSD6, SUZ12, SV2B, SYCP2, SYNCRIP, SYNE1, SYNGR2, SYNJ2BP, SYNM, SYT16, SYT2, SYTL2, TACC1, TAF5L, TAF7, TANC2, TANGO2, TAOK3, TAS1R1, TBC1D5, TBCC, TBL1X, TBP, TBPL1, TBX3, TC2N, TCEA1, TCF12, TCF20, TCF7L1, TCF7L2, TCHH, TCHP, TCL1A, TDRD6, TDRP, TEAD1, TEAD3, TECPR2, TEFM, TENM3, TENT4A, TENT5A, TENT5C, TERF2IP, TESK1, TESK2, TET1, TET2, TEX19, TEX2, TFAP2A, TFAP2C, TFCP2L1, TFEB, TFPI, TFPI2, TFRC, TGFBR1, TGFBR2, TGFBR3, TGFBRAP1, TGS1, THAP1, THBS2, THRB, THSD7A, THY1, TIAL1, TIAM1, TIFA, TIGIT, TIMCC, TIMM10B, TIMM8A, TIMP2, TIMP4, TIPARP, TJP2, TKT, TLCD4, TLE1, TLE3, TLE4, TLN1, TM7SF3, TM9SF2, TMCC1, TMED2, TMED4, TMED9, TMEM109, TMEM131L, TMEM132B, TMEM132D, TMEM135, TMEM147, TMEM163, TMEM209, TMEM229B, TMEM248, TMEM259, TMEM265, TMEM43, TMEM45B, TMEM52B, TMEM62, TMEM92, TMEM97, TMPRSS13, TMPRSS2, TMSB10, TMTC3, TNFAIP3, TNFAIP8, TNFRSF12A, TNFRSF1A, TNFRSF8, TNFSF12-TNFSF13, TNFSF13, TNFSF9, TNIK, TNIP2, TNNT1, TNRC6C, TNS3, TOLLIP, TOM1, TOM1L1, TOMM34, TOPORS, TOR1AIP2, TOR1B, TOX2, TOX4, TP53, TPCN2, TPD52L1, TPK1, TPM1, TPM4, TPP1, TPRG1, TPRX1, TPST1, TRA2A, TRABD, TRAF3IP2, TRAF6, TRAM2, TRIB3, TRIM2, TRIM24, TRIM33, TRIM36, TRIM38, TRIM8, TRIO, TRIP12, TRMT112, TRPA1, TRRAP, TSC22D1, TSLIG3B, TSPAN12, TSPAN15, TSPAN4, TSPYL1, TTC38, TTC39C, TTC5, TTLL12, TTN, TUBA4A, TUBB, TUBB3, TUBB6, TUFT1, TULP4, TUSC3, TUT7, TWSG1, TXLNA, TXN2, TXNDC5, TXNL4B, TXNRD1, UAP1, UBALD2, UBAP1, UBASH3B, UBE2A, UBE2B, UBE2C, UBE2G1, UBE2G2, UBE2J1, UBE2Q2, UBL4A, UBQLN1, UBR4, UBR7, UBXN1, UBXN6, UBXN7, UFC1, UGCG, UGDH, UGP2, UHMK1, ULK2, UNC13B, UNC13C, UNC5C, UNKL, UPB1, UQCC3, UQCC4, UQCR10, URGCP, USP13, USP2, USP22, USP34, USP5, USP54, USP7, USP9X, UTRN, VAMP1, VAMP8, VASH2, VAT1, VAV2, VAV3, VCF1, VCL, VCP, VDAC3, VEGFA, VGLL1, VKORC1L1, VLDLR, VPS13B, VPS25, VPS53, VRK3, VSIG10, VSNL1, VTI1B, VWA1, VWA5A, WASF2, WASF3, WASHC5, WASL, WBP1L, WDFY1, WDFY2, WDFY3, WDR1, WDR20, WDR25, WDR41, WDR45B, WDR47, WDTC1, WEE1, WFDC2, WFS1, WIPF2, WIPI2, WNK3, WTAP, WWC1, WWC2, WWTR1, XBP1, XRN1, XYLT1, YARS1, YIPF4, YKT6, YPEL1, YPEL2, YPEL5, YTHDF1, YTHDF3, YWHAH, YWHAZ, YY1, ZAR1L, ZBED1, ZBTB10, ZBTB11, ZBTB16, ZBTB2, ZBTB21, ZBTB24, ZBTB39, ZC2HC1C, ZC3H10, ZCCHC14, ZCCHC2, ZDHHC20, ZDHHC9, ZFAND5, ZFAT, ZFHX3, ZFP28, ZFP3, ZFP36L1, ZFP36L2, ZFPM2, ZFR2, ZFYVE1, ZFYVE21, ZHX1, ZHX3, ZIC3, ZIK1, ZIM3, ZKSCAN5, ZMIZ1, ZMPSTE24, ZNF101, ZNF114, ZNF134, ZNF136, ZNF140, ZNF155, ZNF182, ZNF202, ZNF211, ZNF22, ZNF224, ZNF229, ZNF230, ZNF266, ZNF268, ZNF277, ZNF280B, ZNF280C, ZNF284, ZNF304, ZNF331, ZNF343, ZNF350, ZNF385A, ZNF394, ZNF416, ZNF426, ZNF436, ZNF451, ZNF462, ZNF473, ZNF490, ZNF501, ZNF502, ZNF530, ZNF554, ZNF555, ZNF584, ZNF586, ZNF596, ZNF597, ZNF606, ZNF618, ZNF639, ZNF652, ZNF654, ZNF677, ZNF684, ZNF689, ZNF692, ZNF701, ZNF705A, ZNF716, ZNF728, ZNF736, ZNF750, ZNF766, ZNF79, ZNF814, ZNF823, ZNF830, ZNF841, ZNFX1, ZNHIT3, ZNRF1, ZSCAN5B

Column: 41467_2024_52943_MOESM13_ESM.xls-fig6b-gene
Genes (1504): A4GALT, AAK1, AARS2, ABCA1, ABCB8, ABCF2, ABCG2, ABHD11, ABHD12B, ABHD4, ACADS, ACAT1, ACAT2, ACE, ACE2, ACKR2, ACLY, ACOT11, ACOT8, ACTB, ACTG1, ACTN1, ACTN4, ACTR6, ADAM15, ADAM9, ADD3, ADGRL2, ADI1, ADK, ADORA2B, AEN, AFG3L2, AGER, AGGF1, AGL, AGPAT2, AGPAT5, AGTRAP, AHNAK, AIF1L, AJUBA, AK4, AKAP1, AKAP12, AKIRIN1, AKR1A1, ALAD, ALAS1, ALDH2, ALDH3A2, ALKBH7, ALPL, ALPP, AMOTL1, AMOTL2, AMT, ANKRD55, ANKRD6, ANLN, ANO6, ANP32B, ANPEP, ANXA1, ANXA11, ANXA2, ANXA5, ANXA6, AP1M2, AP2B1, AP2M1, APEH, APEX1, APLP2, APOA1, APOA2, APOBEC3C, APOC1, APOE, AQP3, ARF3, ARFGAP3, ARFGEF1, ARFGEF2, ARGFX, ARHGAP1, ARHGAP10, ARHGAP18, ARHGAP42, ARHGEF16, ARID3A, ARL8B, ARPC1B, ARPC5, ARRB1, ASAH1, ASH2L, ASNS, ASRGL1, ASS1, ATAD3B, ATF7IP2, ATG3, ATG5, ATG9B, ATIC, ATL2, ATL3, ATP11C, ATP12A, ATP13A1, ATP1B1, ATP1B3, ATP2B1, ATP5MC2, ATP6AP1, ATP6AP2, ATP6V0A4, ATP6V0D2, ATP6V1A, ATP6V1B1, ATP6V1B2, ATP6V1C2, ATP8B1, ATP8B2, ATRAID, ATXN10, ATXN2, AURKA, B2M, B3GNT2, B3GNT7, B4GALT1, B4GALT4, BAIAP2, BAIAP2L1, BAK1, BAMBI, BARD1, BASP1, BCAT2, BCL11A, BCL3, BCOR, BEX3, BEX4, BFAR, BHMT, BICD1, BIRC6, BLMH, BMP2, BMP6, BPNT2, BRD3, BRDT, BRMS1L, BRWD3, BTG1, BTG2, BUB1B, BUD23, BZW2, C19orf85, C1orf56, C4BPB, C6orf132, CA12, CA4, CACHD1, CACNA2D2, CACNB3, CACYBP, CADM1, CALB1, CALD1, CALM2, CALM3, CAMK2G, CAPG, CAPN5, CAPNS1, CARHSP1, CASP6, CASP8, CAST, CBFA2T2, CBLB, CBR1, CCDC163, CCDC51, CCDC80, CCDC86, CCKBR, CCNA1, CCNB1, CCNDBP1, CCNE2, CCPG1, CCR7, CCR8, CCS, CCT2, CCT5, CCT6A, CCT8, CD164, CD200, CD24, CD276, CD2AP, CD320, CD47, CD53, CD55, CD63, CD81, CD9, CDA, CDC123, CDC42EP1, CDC42EP4, CDC42SE1, CDC42SE2, CDC6, CDCA7L, CDH1, CDH11, CDH2, CDH3, CDHR1, CDK16, CDK6, CDKN1C, CDX2, CEACAM1, CEACAM6, CEBPA, CEBPZ, CENPA, CENPX, CEP164, CEP85, CEP85L, CERS5, CERT1, CFAP251, CFLAR, CGA, CGN, CGNL1, CHCHD3, CHD1L, CHD6, CHD7, CHMP1B, CHP1, CHST12, CHST2, CKB, CLDN10, CLDN19, CLDN3, CLDN4, CLDN7, CLIC4, CLK1, CLPTM1, CLPX, CLSTN1, CLTA, CMBL, CNDP2, CNIH3, CNIH4, CNR2, COBLL1, COCH, COG3, COL27A1, COL4A1, COL4A2, COMMD9, CORO1A, COX6C, COX8A, CPT1A, CPVL, CREBL2, CRIPTO, CRYBG2, CSF2RA, CSTF2, CSTF3, CTNNA1, CTNNAL1, CTNNB1, CTNS, CTSB, CTSC, CTSE, CTSH, CTSL, CTSV, CTTN, CXCL12, CYB561D2, CYB5B, CYB5R1, CYP11A1, CYP19A1, CYP1B1, CYP26A1, CYP2E1, CYP2S1, CYP51A1, DAB2, DAG1, DBI, DBN1, DBNDD2, DCPH1, DCTN1, DCTN2, DCTN5, DDB1, DDHD1, DDIT4, DDX18, DDX27, DENR, DEPP1, DEPTOR, DERA, DHCR7, DIAPH3, DLC1, DLG3, DLG5, DLGAP4, DLX3, DLX5, DNAJC1, DNAJC15, DNAJC25, DNAJC3, DNAJC6, DNASE2, DND1, DNTTIP2, DOCK6, DOCK9, DOT1L, DPP4, DPPA2, DPPA4, DPPA5, DPYSL2, DRAP1, DSC2, DSG2, DST, DTX4, DUSP14, DUSP16, DUSP4, DUSP6, E4F1, EAF1, EBNA1BP2, ECHDC2, ECHS1, EEF1E1, EEIG2, EFHD1, EFNA1, EFR3B, EGFLAM, EGLN2, EGLN3, EHD1, EHD4, EIF2B2, EIF3I, EIF3K, EIF3M, EIF4EBP1, EIF4EBP2, EIF4G2, EIF5, EIF5B, EIF6, ELOB, ELOVL1, ELOVL6, EMP2, ENO2, ENPEP, ENPP1, ENTPD6, EPB41L2, EPB41L3, EPCAM, EPHA4, EPHB4, EPPK1, EPRS1, ERBIN, ERG28, ERRFI1, ERVK3-1, ERVW-1, ESCO1, ESRP1, ETFA, ETHE1, ETNK2, ETV1, ETV4, ETV5, EXOSC4, EXT1, EZR, F2RL1, FABP3, FADS1, FADS2, FAF1, FAM124A, FAM151A, FAM193B, FAM234A, FAM76A, FANCA, FANCD2, FAR1, FARSA, FASN, FBL, FBP1, FBXL20, FBXO7, FCGBP, FDFT1, FDPS, FEN1, FERMT2, FGF4, FGFR1, FGFR2, FHL2, FIGN, FILIP1, FKBP11, FKBP3, FKBP4, FLNB, FLOT1, FLVCR1, FN1, FNBP1L, FOLR1, FOXH1, FOXR1, FRAS1, FRAT2, FRMD4A, FRMD4B, FTH1, FTL, FTSJ3, FUCA1, FUCA2, FUNDC1, FUS, FUT8, FXYD4, FXYD5, FYB1, FZD5, G3BP2, G6PC3, GAB2, GABARAPL1, GADD45GIP1, GALNT10, GALNT11, GAN, GAPDH, GART, GAS6, GAS7, GATA2, GATA3, GATA4, GATA6, GCH1, GCHFR, GCM1, GDF3, GDPD2, GGCT, GIGYF1, GINS2, GINS3, GJC1, GLA, GLDC, GLIPR2, GLO1, GLRX3, GLUD1, GLUL, GM2A, GMFB, GNA12, GNA13, GNAI2, GNL3, GNPDA1, GPAA1, GPC3, GPCPD1, GPR108, GPR160, GPR176, GPRC5A, GPRC5B, GPRC5C, GPT2, GPX2, GRAMD1A, GRAMD2A, GRB7, GREB1L, GREM2, GRHL1, GRHL2, GRHL3, GRHPR, GRN, GRSF1, GSE1, GSKIP, GSN, GSTK1, GSTO1, GSTP1, GTF2A2, GTF2I, GTF3C1, GTPBP4, GTSF1, GUCA1A, GYPC, GYS1, H2AZ1, H3-3B, H4C3, HACD3, HAND1, HAPLN1, HARS1, HAS2, HAT1, HAVCR1, HDGF, HDHD5, HENMT1, HERPUD1, HEXB, HIC2, HIF3A, HINT1, HIP1, HK1, HLA-E, HLA-F, HLTF, HMGB3, HMGCR, HMGCS1, HMOX1, HMOX2, HNF1B, HNF4A, HNRNPH2, HOMER2, HS6ST1, HSD17B1, HSD3B1, HSP90AB1, HSP90B1, HSPA1A, HSPA1B, HSPA8, HSPB1, HSPB8, HTATIP2, HTT, HUS1, HUWE1, HYOU1, ID1, ID3, IDH1, IDI1, IER2, IFI16, IFITM1, IFITM2, IFITM3, IFT172, IFT25, IGF1, IGSF1, IGSF3, IL6R, IL6ST, ILRUN, IMPDH2, INA, INPP5D, INSR, INTS8, IQGAP1, IQGAP2, IQGAP3, IRF3, ISOC1, ISOC2, ITGA5, ITGA6, ITGAM, ITGB5, ITIH5, ITM2C, ITSN1, IVNS1ABP, JADE2, JAK1, JARID2, JDP2, JMY, JPT2, JUP, KANK4, KAT14, KAT6B, KAT7, KAZN, KBTBD2, KCNK6, KCTD20, KDM4C, KDM7A, KHDC1L, KHDC3L, KHDRBS3, KIAA1671, KIF1C, KIF5A, KIF9, KIT, KLF17, KLF4, KLF6, KLHL18, KLRG2, KMT2C, KNSTRN, KRT18, KRT19, KRT23, KRT7, KRT8, KRTCAP3, KTI12, L1TD1, LAD1, LAMA1, LAMA4, LAMP2, LAMTOR4, LAPTM4A, LAPTM4B, LARGE2, LARP1, LARP6, LASP1, LBH, LDAF1, LDLR, LDLRAP1, LEFTY1, LEFTY2, LGALS1, LGALS2, LGALS3, LGMN, LIMA1, LIMCH1, LIMK2, LMAN2, LMNA, LPAR2, LPCAT4, LPIN1, LPP, LRATD2, LRP2, LRP4, LRRC41, LRRC47, LRRC58, LRRFIP1, LY6E, LYAR, LYN, LYPD3, LYPLA1, LZTS1, MACF1, MACROH2A2, MAD2L2, MAEL, MAGEA4, MAGED1, MAGED2, MAK16, MAN1C1, MAP1B, MAP4K1, MAPK1, MAPKAP1, MAPRE1, MARCHF8, MARCKS, MAST2, MCAM, MCCC2, MCFD2, MCL1, MCOLN1, MDK, MED12L, MED15, MERTK, MEST, METTL3, METTL9, MGST1, MGST2, MGST3, MIF, MINDY2, MKRN1, MLEC, MLXIP, MMAB, MMP2, MMS19, MOB3B, MORF4L2, MPC2, MPP1, MPZL1, MRGPRX1, MRPL15, MRPL18, MRPL28, MRPL42, MRPL48, MRPL52, MRPS11, MRPS17, MRPS2, MRPS21, MRPS23, MRPS26, MRPS27, MRS2, MSH2, MSH6, MSMO1, MSN, MSTO1, MSX2, MT1G, MT1H, MT1X, MT2A, MTA3, MTAP, MTCH1, MTCL1, MTHFD1L, MTMR14, MTOR, MUC15, MUC4, MVD, MVP, MX1, MXD1, MYBL2, MYC, MYCL, MYCN, MYCT1, MYH10, MYH9, MYL12B, MYL4, MYO18A, MYO6, MYO9A, MYOF, N4BP2, NAA50, NAALAD2, NABP1, NADK, NANOG, NAV1, NAXD, NAXE, NBAS, NBR1, NCAPG, NCBP2, NCOA1, NCOA4, NDFIP1, NDFIP2, NDUFA12, NDUFA13, NDUFAB1, NDUFAF7, NDUFB9, NDUFV1, NECTIN2, NEFH, NEFL, NENF, NET1, NF2, NFKB2, NFKBIA, NGEF, NHERF1, NID1, NID2, NLN, NLRP12, NLRP2, NLRP7, NME1, NME1-NME2, NMT1, NMT2, NNT, NODAL, NOLC1, NOP10, NOSIP, NPC2, NPEPPS, NQO2, NR1H2, NR2F2, NR6A1, NRBP1, NRBP2, NRDC, NRIP3, NSD1, NSL1, NSMAF, NT5DC3, NUAK2, NUCB1, NUDC, NUDT1, NUDT15, NUDT4, NUFIP2, NUP62, OAT, ODAM, ODC1, OLFML1, OLR1, OOEP, ORAI1, ORC6, OSBPL9, OSGEP, OTX2, OVOL1, OXT, P2RY6, P3H1, P4HA1, PABIR3, PABPC4, PAICS, PAK1, PALLD, PALM2AKAP2, PAPOLA, PARD3, PARN, PARP1, PAXIP1, PAXX, PBX3, PCLAF, PCMTD2, PCSK5, PCYOX1, PCYT2, PDCD11, PDCL, PDGFA, PDGFRA, PDHB, PDIA3, PDLIM1, PDLIM7, PDPN, PDXK, PEG10, PELI1, PELO, PEMT, PERP, PFDN2, PFKFB3, PFKL, PFKP, PGD, PGF, PGM2, PGM2L1, PGM3, PHACTR1, PHKA2, PHKG2, PHLDA1, PHOSPHO1, PIM2, PIMREG, PINK1, PIR, PITX2, PJA2, PKIB, PKP2, PLA2G4F, PLAC8, PLBD1, PLCD1, PLEC, PLEKHA4, PLEKHA5, PLEKHA6, PLIN2, PLIN3, PLK1, PLLP, PLOD1, PLOD2, PLPP1, PLPP2, PLS3, PLSCR1, PLXNA1, PLXNB1, PLXND1, PMAIP1, PMP22, PNMA1, PNPT1, PNRC1, PODXL, POLD1, POLE3, POLR2A, POLR2I, POR, POU5F1, PPARG, PPARGC1B, PPID, PPIF, PPM1G, PPME1, PPP1CB, PPP1R12B, PPP1R15A, PPP1R2, PPP1R3B, PPT1, PRAMEF19, PRAP1, PRC1, PRCP, PRDM14, PRDX2, PRDX3, PRDX4, PRDX6, PRICKLE1, PRKAB2, PROCR, PROSER1, PRPF19, PRPF8, PRPS1, PRPS2, PRPSAP1, PRR13, PRR5, PRR9, PRRC2B, PRSS23, PRSS3, PRSS8, PRUNE2, PRXL2A, PSAT1, PSMA3, PSMA4, PSMA5, PSMB2, PSMB5, PSMB7, PSMC2, PSMD1, PSMD11, PSMD13, PSMD14, PSMD4, PSME4, PSMG3, PSORS1C2, PSRC1, PTGES, PTGES3, PTGR1, PTN, PTP4A1, PTPN12, PTPN14, PTPN2, PTPRG, PTRH2, PTS, PUS7, PVR, PWP1, PWWP2B, PXDN, PYGB, PYGL, QPRT, RAB11FIP1, RAB11FIP4, RAB15, RAB20, RAB25, RAB31, RAB3B, RAB3D, RAB3IP, RAB6A, RAB7A, RAB8A, RABAC1, RAD51, RAD54L2, RAI14, RALBP1, RANBP2, RAP1A, RAP1GDS1, RARS1, RASD1, RASGEF1A, RASGRP2, RASSF8, RBBP7, RBM47, RBM5, RBM8A, RBMS1, RBPMS2, RCBTB1, RCC2, RCN1, RCOR3, RDH11, REC8, REEP1, RESF1, REST, RFK, RFLNB, RGCC, RGL2, RGS10, RGS13, RGS2, RGS9, RHOBTB1, RHOU, RIF1, RIOK1, RMND1, RNASE1, RNASET2, RND2, RNF115, RNF125, RNF214, RNF24, RNF44, ROBO1, RP2, RPA1, RPL11, RPL8, RPN2, RPS27L, RPSA, RPUSD3, RRAD, RRM2, RSF1, RSL1D1, RSPO3, RSPRY1, RTN4, RTP3, RUNX1T1, S100A10, S100A13, S100A16, S100A6, S100P, S1PR2, SAMHD1, SAP18, SAP30BP, SASH1, SAT1, SAV1, SC5D, SCAMP1, SCD, SCGB3A2, SCNN1A, SCRN1, SDC1, SDCBP, SEC11A, SEC23A, SEC61G, SEC63, SELENOP, SELENOT, SELENOW, SEMA4C, SEMA6D, SENP2, SEPHS2, SEPTIN11, SEPTIN6, SERF2, SERINC5, SERPINB6, SERPINB9, SERPINE2, SERPINH1, SESN1, SESN3, SESTD1, SETD2, SETD3, SETX, SFRP1, SFXN1, SGPL1, SGPP1, SGTA, SH2B3, SH2D4A, SH3BGRL2, SH3BP5, SH3GL3, SH3KBP1, SH3PXD2A, SHISA5, SHMT2, SHPK, SHTN1, SIAH1, SIN3A, SIPA1L2, SIRAL2, SKIL, SKP2, SLAIN2, SLBP, SLC11A2, SLC12A3, SLC16A1, SLC16A10, SLC16A2, SLC16A9, SLC19A2, SLC1A3, SLC1A5, SLC23A2, SLC25A11, SLC25A12, SLC25A16, SLC25A19, SLC25A29, SLC25A37, SLC25A38, SLC25A39, SLC25A4, SLC25A44, SLC28A3, SLC2A1, SLC2A3, SLC31A1, SLC34A2, SLC35A5, SLC35C1, SLC35E4, SLC35F6, SLC37A3, SLC37A4, SLC38A1, SLC39A10, SLC39A14, SLC39A9, SLC3A2, SLC40A1, SLC44A1, SLC47A1, SLC4A8, SLC5A5, SLC5A6, SLC66A2, SLC66A3, SLC6A6, SLC6A8, SLC7A11, SLC7A2, SLC7A3, SLC7A4, SLC7A5, SLC7A7, SLC7A8, SLC8B1, SLCO4A1, SMAD5, SMAD7, SMAGP, SMPDL3A, SNAPC3, SNRPN, SNUPN, SNX2, SOAT1, SOCS3, SOCS4, SOD1, SOX17, SOX2, SOX4, SP6, SPAG5, SPARC, SPART, SPATS2L, SPCS3, SPIC, SPIN4, SPP1, SPPL2A, SPRED2, SPRY2, SPRY4, SPSB2, SPTAN1, SPTLC2, SPTSSA, SQLE, SRGAP1, SRM, SRPK1, SRPK2, SRSF6, SRXN1, SSU72, ST3GAL1, ST6GAL1, STAG3, STARD10, STAT3, STMN1, STOM, STS, SUCLA2, SUMO3, SUN3, SUPT4H1, SURF4, SURF6, SUSD2, TACC1, TACSTD2, TAF11, TAF9, TAGLN2, TALDO1, TBC1D14, TBC1D16, TBC1D23, TBCA, TBCB, TBCD, TBL1X, TCEA1, TCEAL9, TCF25, TCF7L1, TCF7L2, TDG, TDRP, TEAD1, TEAD3, TEAD4, TENM3, TENT5B, TES, TET1, TET2, TFAP2A, TFAP2C, TFEB, TFRC, TGFBR3, TGIF1, TGM2, THOC5, THY1, TIGAR, TIMCC, TIMM17B, TIMM50, TINCR, TIPIN, TJP3, TKTL1, TLE1, TMBIM1, TMC7, TMED1, TMED3, TMEM106C, TMEM123, TMEM131L, TMEM167A, TMEM33, TMEM51, TMEM52B, TMEM63A, TMEM97, TMPRSS13, TMPRSS2, TMSB4X, TMTC3, TMX4, TNFRSF1A, TNRC6C, TOMM34, TOMM5, TOMM7, TOP1, TOR1AIP2, TOR3A, TPI1, TPM2, TPM4, TPST2, TRAP1, TRAPPC8, TRIM2, TRIM26, TRIM28, TRIM56, TRIM59, TRIM60, TRIM71, TRIM8, TRIML1, TRIP4, TSLIG1, TSPAN13, TSPAN15, TSPAN18, TSPAN3, TTC19, TTC39B, TUBA1B, TUBB2A, TUBB2B, TUBB3, TUBB4A, TWF2, TXN, TXNDC12, TXNL1, UACA, UBAP2, UBASH3B, UBE2G2, UBE2J1, UBTD1, UCP2, UFC1, UFD1, UGP2, UHMK1, UNC5B, UPP1, UQCRH, UQCRQ, USP28, USP3, USP47, UTP6, VAMP8, VASH2, VAV2, VCAN, VCL, VENTX, VGLL1, VGLL4, VMA21, VPS28, VSIG10, VWA5A, WARS1, WASL, WDHD1, WDR1, WDR11, WDR5, WLS, WNT3, WRAP53, WWC1, XAGE2, XPNPEP1, XRCC5, YAP1, YBX3, YIF1B, YIPF4, YPEL2, ZC3HAV1, ZDHHC9, ZFAND5, ZFHX3, ZFP36L2, ZFP57, ZFYVE1, ZMYND8, ZNF114, ZNF121, ZNF165, ZNF296, ZNF335, ZNF385A, ZNF410, ZNF468, ZNF486, ZNF581, ZNF675, ZNF703, ZNF750, ZNF90, ZSCAN10, ZWINT, ZYG11A, ZYX
